Paper: PMC9077690
Source: Rummagene, which extracts columns of genes from supplementary tables. Genes are given as human symbols even where the study used another organism, and not in the table's order.

Column: RA-008-C7RA12725A.nxml--Gene_symbol
Caption: components in SM were collected from the database and the detailed results shown in **Table 2**  Information on the target proteins of six active components in SMCES2, FEN1, PTPN2, CES1NR1I2PTPN6, TDP1, PTPN11, CES1, VDR, ABCB1BAXIL15STAT1CCND1FEN1, POLI, POLK, PGR, APAF1, VDR, NR3C1, AR
Genes (14): ACSL1, ALOX12, ALOX15, BAAT, CYP11A1, CYP17A1, CYP21A2, EPHX1, GGCT, HSD3B2, OPLAH, PTGS2, SRD5A2, STS

Column: RA-008-C7RA12725A.nxml--Pathway
Genes (5): BAX, CCND1, IL15, NR1I2, STAT1
